Paper: PMC12732164
Source: Rummagene, which extracts columns of genes from supplementary tables. Genes are given as human symbols even where the study used another organism, and not in the table's order.

Column: cimb-47-00976.nxml-Table_3-Gene_Symbol
Genes (9): S100A9, SLPI, MMRN1, CCL2, PDLIM1, CSF3, MMP9, S100A8, IL17REL
